Paper: PMC11084373
Source: Rummagene, which extracts columns of genes from supplementary tables. Genes are given as human symbols even where the study used another organism, and not in the table's order.

Column: ijms-25-04877.nxml-Table_1-MSCs
Genes (7): KCNK10, KCNK2, KCNK4, KNG1, TRPV1, TRPV2, TRPV4

Column: ijms-25-04877.nxml-Table_2-Unnamed_0
Genes (6): KCNK4, KNG1, SCNN1A, TRPV1, TRPV2, TRPV4
